Paper: PMC8076859
Source: Rummagene, which extracts columns of genes from supplementary tables. Genes are given as human symbols even where the study used another organism, and not in the table's order.

Column: DataSheet_1.docx-0-Gene
Caption: FOXP3 and CD127 expression. FOXP3-CD127hi events were regarded as activated CD127+ T cells ( **Supplementary Figure 1**)  Click here for additional data file
Genes (19): TNFSF10 IL2 IL4 ENTPD1 EBI3 IL6 MT-CO2 TNF PTGES2 IDO1 CD274 VIP IL10 FASLG PDCD1LG2 GAPDH PRF1 NT5E CTLA4
